Paper: PMC12804387
Source: Rummagene, which extracts columns of genes from supplementary tables. Genes are given as human symbols even where the study used another organism, and not in the table's order.

Column: main.nxml-Table_2-Gene
Genes (9): IGF1, MSTN, SOD1, MYOG, MYOD1, GHR, PAX7, UCP1, CAT

Column: mmc3.xlsx-Sayfa1-Gene
Genes (10): MYOG, ACTB, IGF1, MYOD1, MSTN, PAX7, UCP1, GHR, CAT, SOD1

Column: mmc4.xlsx-Sayfa1-Gene
Genes (8): MYOG, SOD1, MSTN, GHR, PAX7, CAT, MYOD1, IGF1
